Paper: PMC4525211 (part 3 of 3)
Source: Rummagene, which extracts columns of genes from supplementary tables. Genes are given as human symbols even where the study used another organism, and not in the table's order.

Column: ncomms8743-s6.xls-Sheet1-Unnamed_6
Caption: Supplementary Data 5The deregulated genes as detected by microarray after MEG3 and EZH2 downregulation in BT-549 cells and the overlap between the MEG3 and EZH2-dependent genes
Genes (66): APP, B4GALT6, BIRC3, BMAL2, BRI3BP, BRWD1, BTG3, C6orf58, CALU, CDC23, CDC50A, CENPQ, CFAP20, CLIP4, COXFA4L3, CTDSPL2, CTSC, CXCL5, DCAF12, DCP2, DDAH1, EIF5A2, EOGT, ETS1, FYCO1, GNB4, GRPEL2, GSTCD, HS2ST1, IKBIP, IL13RA2, IL1RAP, ISCA2, KBTBD8, KIF5B, KLHL15, KPNA5, KYNU, LMLN, LONRF1, LPAR3, MAPK8, MAST4, MBP, MMP14, MRS2, NEK6, NUMB, NUP58, PAIP1, PDCD4, RAB21, RRAGD, SAMD4A, SCCPDH, SCML1, SLC35F5, SMAGP, SNAP23, SUCO, SVIP, TFPI, TGM2, TRMT10A, VEZT, YOD1

Column: ncomms8743-s9.xls-Sheet1-Gene_symbol
Caption: Supplementary Data 8Summary of MEG3 peaks associated with the deregulated genes after MEG3 downregulation in BT-549 cells
Genes (299): AASS, ACTC1, ADAMTS5, ADD3, ADGRL1, ADH4, AKAP9, AKT3, ALCAM, AMMECR1, ANK1, ANKRD44, ANTXR2, AOX1, APCDD1, APOL2, APP, ARL17A, ARL6IP6, ASPH, ASPHD2, ATF1, ATP2A2, AUTS2, BAHCC1, BARX2, BCAS2, BCL2L11, BCOR, BDKRB2, BMP2, BNC2, BOC, BPI, BRWD1, BTN3A2, C6orf58, CADM1, CALU, CASK, CAV2, CBX4, CCND1, CCNT2, CDC50A, CDH11, CDH18, CDH22, CDH6, CDK14, CEP83, CHD2, CHM, CHRDL1, CHST11, CIC, CLCN5, CLIC4, CLMN, CNTN4, COL4A5, COXFA4L3, CPXCR1, CREBRF, CSPG5, CTRL, CTSC, CYP4V2, DACT1, DCAF12, DCP2, DDIT4L, DENND1A, DENND1B, DHX40, DIO3, DNM3, DOCK1, DOCK9, DOK6, DSE, E2F5, EBF2, EDN1, EDNRB, EEA1, EFCAB13, ELAPOR2, ELAVL2, EMP2, EPHA7, ETNK1, ETS1, EVA1B, EXOC3, EXT2, F2R, FAM234B, FAM241A, FBXL7, FGF18, FGFR2, FOXC1, FOXK2, GALC, GATA3, GBA3, GBP3, GLCCI1, GLRB, GNAZ, GPAM, GPCPD1, GPRASP3, GTF2H2, GYG2, HAS2, HEATR1, HECA, HERPUD2, HIP1, HMGA2, HMOX1, HS2ST1, HSBP1L1, ID2, ID4, IGFBP3, IL17RA, IL6R, IL6ST, INHBA, INSL3, IRS2, ITGB1, ITPR2, ITSN1, JAG1, KCNMB4, KCTD12, KCTD15, KDSR, KIAA0513, KIZ, KLF7, KYNU, LAMP2, LHX4, LITAF, LMLN, LONRF1, LPAR3, LPP, LRATD2, LRRK1, LSM14A, MAGEE1, MALRD1, MAMLD1, MAN1A2, MCOLN3, MESD, MID1IP1, MMP16, MON2, MPPED1, MSI2, MYL9, NACC2, NDE1, NDUFA5, NEB, NEGR1, NEK6, NFATC1, NFIB, NLGN4X, NLRP1, NPHP3, NRG1, NUTF2, OGFRL1, OLFM1, OLFML2B, OPN5, PALMD, PANK3, PBX1, PDCD4, PDE4A, PDGFC, PDGFRA, PDK3, PDZD2, PELI1, PFKP, PICALM, PLPP4, PLXDC1, PMEPA1, PODXL, POLD3, PPM1B, PPP1R12B, PPP2R2C, PRKG1, PROX1, PRRX1, PRUNE2, PSIP1, PSTPIP2, PTCRA, PTGIS, PTHLH, PTPN11, PTPRJ, PUDP, QKI, RAB27A, RAP2B, RBM33, RBM47, RBPJ, RBPMS, REEP1, RGMB, RGS4, RHEB, RYBP, S1PR2, SCCPDH, SCML1, SENP6, SERPINE1, SHOX2, SIM2, SLC16A9, SLC25A36, SLC39A10, SLC39A6, SLC39A8, SLC45A4, SLC4A4, SMAD2, SMAD6, SMARCA2, SMURF1, SNX6, SOX4, SPAG17, SPIRE1, SS18, SSBP2, ST3GAL1, ST6GALNAC3, STRA6, SYNE2, SYT14, TBX18, TDRD3, TES, TGFB2, TGFBR1, TGM2, TLCD5, TMEM108, TMEM121, TMEM170A, TMEM268, TMEM33, TNFRSF1B, TNFSF13B, TOP1MT, TP53BP2, TRIB2, TRIO, TRMT10A, TSHZ1, TSPAN15, TSPAN9, TTF2, UBL3, UCK1, UGT8, ULK2, USP12, VEZT, VPS53, WWC1, XPR1, YES1, ZAR1, ZC3H12C, ZC3HAV1, ZCCHC2, ZNF365, ZNF396, ZNF664, ZNF704
